Paper: PMC10186609
Source: Rummagene, which extracts columns of genes from supplementary tables. Genes are given as human symbols even where the study used another organism, and not in the table's order.

Column: ACEL-22-e13817-s001.docx-0-Gene
Caption: Applied Biosystems following manufacturer's instructions. Gene expression was then quantified using gene‐specific primers (Table **S1**)  Table S1. List of primers used for qPCR  Click here for additional data file
Genes (5): MMP3, TNFSF11, IL6, CDKN1A, GAPDH
